Gene lists read by software from the paper's tables and supplementary files (Rummagene). Names were converted to human gene symbols, whatever the organism studied; row order is not kept.

Genes (76): ADGRB1, AKT1, ANG, ANGPT2, ANGPTL4, ANPEP, CCL2, CCN2, CDH5, CNMD, COL18A1, COL4A3, CXCL1, CXCL5, CXCL6, CXCL8, CXCL9, EDN1, EFNA1, EFNB2, ENG, EPHB4, ERBB2, F3, FGF1, FGF2, FGFR3, FLT1, FN1, HIF1A, HPSE, ID1, IFNG, IGF1, IL1B, IL6, ITGAV, ITGB3, JAG1, KDR, LEP, MDK, MMP14, MMP2, MMP9, NOS3, NOTCH4, NRP1, NRP2, PDGFA, PECAM1, PF4, PGF, PLAU, PLG, PTGS1, S1PR1, SERPINE1, SERPINE2, SPHK1, TEK, TGFA, TGFB1, TGFB2, TGFBR1, THBS1, TIE1, TIMP1, TIMP2, TIMP3, TNF, TYMP, VEGFA, VEGFB, VEGFC, VEGFD
Column: pone.0090921.s001.docx-0-Symbol
Caption: several genes in the PCR Array where affected upon suppression of CD44 or HYAL2 (**Table S1**)  Molecular profiling of CD44 and HYAL2 depleted TIME cells undergoing morphogenesis. TIME cells were transfected with siRNA (scrambled control, HYAL2 and CD44) and grown under differentiating conditions as described in Materials and Methods. The fold-change of gene expression of the listed genes (scrambled control was arbitrarily set to 1) was quantified using an angiogenesis –specific RT2 Profiled PCR array.(DOCX)  Click here for additional data file

Paper: PMC3948721
